Paper: PMC4383549
Gene lists read by software from the paper's tables and supplementary files (Rummagene). Names were converted to human gene symbols, whatever the organism studied; row order is not kept.

Column: pgen.1005061.s021.xlsx-Sheet1-factor
Caption: all of which (97%, 9,907 sites) had increased signal in foam cells (S14 and **S15**)  Transcription factor motif enrichment in dynamic C/EBP beta sites to confirm C/EBP beta motif enrichment (on top 3000 sites).(XLSX)  Click here for additional data file
Genes (133): HOXA7 PAX2 PBX3 ELK4 ELK3 ATF7 PAX1 ERG BHLHE40 MAFK HINFP E4F1 SMAD1 ETV7 SPIB CEBPG MAFA VDR WT1 NFIX USF1 ZBTB6 SCRT2 NFIB ELK1 FOXB1 FLII HES5 ZNF143 MEIS2 ATF2 PAX8 ZBED1 MLX MAX TFE3 TFAP2B SREBF2 ZBTB33 HEY1 ATF4 E2F6 SREBF1 EGR2 GTF2I JUNB MNT ZNF423 ETS2 ATF3 NHLH1 GTF2IRD1 HES7 FOS ZNF628 HLF EGR1 JDP2 SPIC ELF4 RUNX2 CEBPA PAX5 CEBPE ZNF350 MAF ETV4 GABPB1 E2F1 NEUROD1 NFIL3 ETS1 SCRT1 KLF12 SPI1 GMEB2 ERF ATF1 FOSL1 BACH2 ETV1 ELF3 BHLHE41 ELF2 TFEC FOXN1 TFAP2A ZIC2 ELF1 GABPA ETV6 DBP ETV5 RFX1 ZNF263 NR2C2 ZIC1 MAFF FEV RUNX3 HEY2 MTF1 TFEB ELF5 PAX9 HNF4A JUN BATF3 CEBPD RUNX1 CEBPB BACH1 AHR TEF STAT6 ETV3 UBP1 TEAD2 HMGN1 CTCF MEIS3 EHF E2F3 MYC YY2 JUND NFE2 MAFG NFE2L2 GFI1 MLXIPL ZNF524 BRCA1

Column: pgen.1005061.s009.xlsx-SUPP_TABLE_3-ABCG5
Caption: were enriched for processes relevant to atherosclerosis, including lipid handling and foam cell formation (**S3**)  Genes within 50kb of CAD SNPs.(XLSX)  Click here for additional data file
Genes (113): COL4A2 BORCS7 TDRD10 ABO SLC22A4 EDNRA ESYT3 SMG6 BROX FLT1 LPA PLG EYA4 C2orf68 MIA3 TRIB1 SNF8 LIPA PLPP3 TSR1 RNF181 TOMM40 APOB APOA4 TCF21 HDDC3 APOE CUX2 SURF6 CH25H PCSK9 ADAMTS7 TAF1A FAM177B ANKS1A SH2B3 FAM117B NECTIN2 GIP DYNC2LI1 UNC45A CCDC85C GUCY1A1 PHACTR1 LPL NT5C2 CNNM2 HDAC9 APOC4 USP39 SLC26A4 APOC1 KCNK5 TBPL1 CALCOCO2 CARF UBE2Z WDR12 PEMT TMEM61 TCP11 ZPR1 SLC22A3 SHE USP24 MRAS JCAD IL6R MAN2A2 PHETA1 SMARCA4 NBEAL1 ICA1L TMEM150A BSND CDKN2B ARMC8 BUD13 SORT1 COG5 MAT2A ATP5MC1 CELSR2 FURIN SLC22A5 KLHDC10 APOA5 HHIPL1 SGSM2 BCAP29 GGCX SRR RPEL1 NME9 LDLR PSRC1 LRPPRC RAI1 VAMP5 AIDA ABCG8 IGF2BP1 ZC3HC1 MYBPHL DUS4L FES CYP17A1 COL4A1 CYP46A1 GUCY1B1 VAMP8 ATXN2 AS3MT

Column: pgen.1005061.s007.xlsx-SUPP_TABLE_1A_paired-Gene_symbol
Caption: exposure to oxLDL and identified 1,283 and 1,376 genes significantly up- and down-regulated respectively (**S1A/B Table**)  (A) List of differentially expressed genes (probe centric) between macrophages and foam cells using paired data (FDR adjusted p < 0.05). For some genes several different probes are reported. (B) List of differentially expressed genes (probe centric) without using pairing information (FDR adjusted p < 0.05). For some genes several different probes are reported.(XLSX)  Click here for additional data file
Genes (2161): CYP19A1 ADARB1 REEP1 SPTBN4 SC5D REM1 STAT2 TNIK ARMCX6 POR LAMA5 F2R PRC1 VOPP1 LUC7L3 OGT KIAA0513 LTBP4 SLC27A1 ACAA1 CKB AOAH GOLM2 THOP1 NET1 SRD5A1 ACVR1B POFUT2 CLEC1A HEBP1 ORAI1 CD163 SLC25A12 SGK3 SVIL RPL35A TIPE2 ZNF827 S100A9 MOSPD1 BEST1 REEP6 PLCL2 EDNRB DDT CLDN12 BCAR3 ANG SH3YL1 SKA2 SHISA2 SLC25A26 TMOD2 FLVCR2 TMEM170A TSC22D2 PELI2 CYB5D1 RPL5 GNA15 SDC3 VWF THBD LMO4 FAM86B2 DCAF12 LMAN2L VAT1 CD28 CCNJ CMBL ZSWIM4 DEDD2 FTH1 ANKDD1A TBC1D24 TRIP10 CHST15 SYF2 CASP6 CYTH2 VAC14 SLITRK4 CYP2U1 CHN2 SAMD9L MTCH1 NCOA3 GLRX SDC4 GALNT6 TMEM119 SCARB2 TRIM16 CES1 GNG2 C5 YPEL2 IGFBP4 STARD3NL CD86 SHMT1 TMEM138 CUX2 OCIAD2 SH3BP5 SLC25A19 SLC24A3 ANXA5 MAST2 DBI ZCCHC9 EPHX4 FOLR3 SNTB1 PSTPIP1 RRP15 SLC25A20 ALDH3A2 RAB40B LAPTM4B BAG1 EEF1A1 FAM124B DYNC1H1 TMEM154 SEMA4D MCOLN1 SMAD4 PLAAT3 PSAT1 BCOR LST1 SETDB2 LPXN LRRC8C HK1 CMC1 IDH2 CYSLTR1 PMP22 MXD4 PGK1 DNM1 ETFB SLC9A1 ELOC MED7 QSOX1 APOL3 USP54 MICAL1 ZFHX3 PFKFB4 RTN4 DNMT1 NCAPG PIGB FAM117B SMPD2 MPHOSPH6 THADA HLA-DOA PDXK P2RY13 GSTM1 CACNA2D4 CHD1L LGR4 MTSS1 ZNF654 TCP11L1 CYB561A3 KCTD3 ANGEL1 FILIP1L NFE2L3 CAB39L CD48 HLA-DPA1 GAL3ST4 P2RX1 CAMP TAFA3 CWF19L1 ADRA2B ATP11C BOK DHDH NANS DNAJC4 ACO1 NDUFAF2 DBT GCH1 STX16 SPNS2 IL7R SLC68A1 DLGAP5 SOD2 SGMS1 NKRF ANPEP HASPIN SS18L1 ZNF174 ZBTB9 UBQLN4 ST3GAL1 LIN54 PCNA CNDP2 BDH1 OSR1 RTN1 INTS4 BRPF3 ETV2 LRCH4 PIGK CSNK1G2 DCSTAMP DOCK11 TCF4 ACADVL VGLL4 ELF4 ASNSD1 ARL5B ZSWIM6 ADAM19 SDSL MAP4K5 CPEB3 SNX5 VLDLR CAVIN1 RAB8B ANXA10 RCSD1 CTXN1 APBB3 DEPDC7 FUT7 TIFAB RNF24 SPON2 SLC39A8 HLA-DRB1 AMACR MEGF9 MORC3 FKBP15 CT45A1 BCL2L2 DAP COMT PAGE2 RPS3 POLR1D SEC11A GPR34 MMS19 STK39 AIG1 PAG1 CRTC3 TMEM158 RPN2 TATDN3 LYPD1 FES HHEX UBQLN3 OLFML2B ALG14 TGIF1 APOBEC3H HPGDS SGMS2 VWA5A MDM2 SGTB LZTR1 KIAA1210 RGS20 SRXN1 B3GNT2 ASPHD1 GPD1L WDR54 ANXA1 TMEM236 LRRK2 PIGH TOGARAM2 SNX4 PPP1R21 CELA1 HMGN5 USP33 SLC16A5 MMP8 MIF4GD ICAM2 NUDT1 RAB3IP ERCC1 RGS18 QPRT TPST1 MMP19 TTYH2 CTSS PRUNE2 CHCHD7 FBXW5 HNRNPLL NUP42 BANP EVI2A UTP23 RMND1 CDK4 SLC5A6 TCP1 TPM2 ME3 ZNF467 VCF1 MRPS16 CNOT8 STAB1 SIGLEC7 LIN7A TACSTD2 CD4 APOBEC3C RAP1GDS1 COX20 R3HCC1 CEP192 TTC27 MAP3K3 LIMK1 SMAP2 COBLL1 CTSH ABAT LCMT2 ME2 RAB33A KANK1 CXXC5 COP1 CAMK1 MERTK PRKACB RPS6 TSLIG1 CCL22 ATAD2B RMDN3 AOX1 TSPAN13 CMTM3 NOTCH1 DUSP2 SNRPN UCKL1 IL1B NMB HINT3 VPS8 IFI16 MFAP5 MAK16 STX11 NTHL1 PNPO GLCCI1 GCNT3 ABCB9 S100P PRKCZ INSIG1 HYAL2 H4C12 ARHGAP1 PDGFB SCLT1 RBP1 ATOX1 TUBA1A IP6K2 CTSD SELL DUSP21 NPC1 MYLIP BZW2 CDH23 LYAR TNFSF10 PARM1 SLC26A11 KIF20B CNBP CIDEB SPOCD1 RPLP0 FYN SESN3 NIPSNAP1 FA2H MAF AMFR DKK2 SPCS3 LILRB2 PIAS2 GK PSRC1 COLGALT2 PDCL3 LRFN3 NLN KBTBD8 EML4 ZNF322 SNX11 TMEM26 OSM ZNF470 GALE WRN ATP5F1D CACNA2D3 ABHD5 AHCTF1 DHRS11 FKBP2 ETS2 MRPL11 CCDC88A ECH1 DEGS1 AURKA NSDHL CDK5RAP2 TMEM184B PEA15 G6PD ANTXR2 CORO1A GALNT1 CDK14 NUPR1 MTHFS RBM33 ITGB3 SLC22A1 STK32B SERAC1 LAMC1 LAMB3 MID1IP1 PLXNA2 CCND2 METTL1 PTPRE NDFIP2 TLR4 CD300LF SERPINB9 H2BC5 UBA2 UBASH3B DPYSL2 PKD2 ROCK2 FDPS QTMAN CAMK2B GPR82 BTBD7 SRGAP3 TP53INP1 UBR7 RHOU CREBL2 RNASE2 CALM3 NBL1 SCAMP5 PNLIPRP3 ALDOC ZNF561 NOAZFP NME8 SRPX CYTH4 LAT2 JUN CD33 KDELR3 CYP51A1 HS3ST1 IFI44 NOTCH3 ITGB1 PIP4P2 PKM EPAS1 TRANK1 INPP1 FGD4 RPS6KC1 GAMT NOC3L RPL7 PCID2 PPIL3 DNAAF11 ADM MAP4K4 ACBD3 RPL15 GRINA MS4A6A IPO4 PSMC4 TLR8 PFKFB2 FAM174A SLC16A6 UQCRB FPR1 EXTL2 SDCBP ANTXR1 KAT2B PLEKHA7 H4C3 GPR141 PGD RARA CPD SIGLEC16 HCST MRTFA H2BC21 ALKBH1 GATAD2A SLC50A1 RHOF TTLL12 CCL23 GALNS DHCR7 FGFRL1 CRYBB1 TPM4 HIPK2 AKR1B1 CYB5A EEIG1 LAPTM5 TMPO TOM1L2 TUBA1C PTER SMARCC1 UTP11 DDB1 ATM CASK PHKA1 RGS10 C1QB BIN1 TBC1D14 CHMP1B GBP2 NOTCH2 EPHX1 IFNAR2 HDDC2 ERRFI1 SH3PXD2B NAB1 ZNF746 CXXC1 METTL6 PPM1E KIAA0319L RUMY4 TNS1 CAVIN3 IMPA2 VPS37C IFI44L NDP RAD23A P2RX4 COQ2 GNG11 PPARGC1A TMEM176A RNF185 CD74 GOLIM4 SYK MNS1 ZBTB48 SPATS2L ITGAX SLC35E3 AGO2 SLA ECM1 PLCXD1 SLC29A3 RYK PSTPIP2 AGPAT4 SAMD4A RILPL2 ARMCX1 SERPINA1 TUBB3 TSPAN7 PAK1 AHNAK2 DUSP1 STAM2 GHRL GPX1 CRYAB RO60 IDH3B ST8SIA1 HES2 MADD DHX32 CDA SQSTM1 CARD9 LCMT1 ZFYVE26 ADIPOR2 SLC1A3 STIM1 TPK1 AFAP1 CLMN FADS2 NCOA1 PSMD1 MYEOV LDLR SRPX2 SYNGR1 ABCC5 LEP ID3 VNN2 CXADR GAR1 TMEM150A ZNF618 SLC66A3 EXOSC8 PMFBP1 HMGB2 ZNF557 PI4K2A ORM1 ZBTB43 AMMECR1L CD1A IFITM3 LONRF1 H2BC12 PPP1R15A CEBPB PLEKHG3 SLC30A5 DNAJB6 P2RY6 CD93 CTSZ ACOT4 SYNM MICU1 SRGAP2 NCOR1 HLA-DRB4 NACC1 DHRS9 CDC42EP5 IFNLR1 MAP4K1 PDE7A MPC1 PPM1M STN1 PDK4 IL21R WASL PRMT6 PECAM1 NTAN1 OPLAH EMC3 MRTFB PTPN12 ANKS1A NHS ACLY TACC2 HMGA1 FOXO1 ALAS1 SLC35B2 CKS1B SLC22A4 CABYR RAP1GAP ACVRL1 ACOT1 ELOVL5 FOXRED2 PLA2G7 HSD17B14 ATP8B4 CTSC ZDHHC18 NAV2 HYAL3 HSDL2 TRAF3IP3 ARHGEF6 CISD2 GCLM ALOX5AP HES6 SERPINI1 FICD SH3KBP1 PLPP7 KITLG DICER1 ARL6IP6 HIF1A BTG1 BOLA2 HMGCR XAF1 INO80C FOS PPIA CCDC28A GIMAP6 KLF11 TIAM1 ADRB2 UBE2C NQO2 COBL NDRG2 CIITA AK5 MMAB SMN1 H2AC25 TPRA1 DPP4 SIX5 ATP13A2 SF3A3 PRR5 SIL1 HCLS1 TGFBR1 TP53BP2 YWHAZ E2F6 OLFM1 PPFIA1 PHETA1 C3AR1 MED27 HEG1 MCM4 FBN2 TSPAN10 MRC2 ZSCAN5A CAMK2G GALM LPCAT3 VSIG4 HACD1 SCRN1 TMEM33 IRS2 DACT3 CA11 TMEM63A SVBP MAOA ZFYVE16 SGK1 MBP ARID5B ITGAE POLR1H DUSP6 JAKMIP2 MTCP1 SLC38A2 GTPBP2 PTGIR NAXE TMEM140 EPB41L5 RBMS1 DOCK10 CLEC7A TFCP2L1 VPS29 NEDD8 CEBPA H1-2 STX10 DCAF7 MAGED4B PRSS36 COL7A1 LDHB TRO LILRB4 IGSF21 HYOU1 ZNF219 FGD6 SOAT1 MTX2 NECAP1 ERCC5 LGALSL RAB20 DCAF16 SDC2 ASAH1 RUFY4 SLC25A24 FBXO30 ICA1 NTSR1 MSRB2 SCD5 ZNF706 INPP5D THAP10 TMEM45A AKAP6 MGAT1 CDC14B SLC23A2 TOP2A ATP11B DFFA PPDPF NDUFA12 PSMG1 EIF2AK2 NLRC4 TGM2 ARAP1 CIPC GRAMD2B CAST TRAPPC2 DCUN1D4 DENND2B CYP27A1 RABEPK GTF2B PPARG CLCF1 PGM3 GLCE PHLDA1 S1PR1 ATP9A LPAR1 STX4 IGFBP6 ASF1B NRGN RAB42 HNMT SASH1 ECHDC2 LANCL1 RPP25 DHDDS SLC2A6 HSPB7 BTF3 CAMK2N1 ELAPOR1 SNX33 ARL4C ACER3 THBS2 P2RY8 MYC H2AC6 IFITM2 RILPL1 PNKD TOMM40L TBC1D7 SCCPDH LPAR6 COQ3 HOXB7 ATP6V0D2 BEX2 PHLDA3 PPTC7 PIMREG MCTP1 ACAD11 PIR IL1R2 RFESD GCNT1 HLA-DPB1 SERPINF1 PSME4 TRIM13 COL22A1 DEXI EEF1G STAG1 CTNNBIP1 LGALS3BP BAG3 KLF2 SLC39A11 TMEM181 IFNGR2 RPL10A GOLPH3L MKNK1 ANKRD33 MAPK7 GADD45B WDR4 RBBP8 NANP USP32 NMT2 SELENOP ODC1 CELF2 RAB11A CLCN6 THBS1 PPM1F DDX50 ANKH TOR3A BTF3L4 NINJ1 ASPH CSF1R KLK4 WFIKKN2 LPIN1 PIK3IP1 GPD1 RECK HSPH1 MVK TTLL4 CD36 PPIF SH3BP4 ACP2 CLDND1 APOBEC3B HTR2B SPINK6 FGD5 MEF2C FCN1 DENND2D ALDH18A1 HECTD3 TMEM156 ABHD17C RCVRN PTPN7 NFKBID ACOT2 MEX3C CCDC34 ACSL1 CD163L1 RASAL1 RRP7A DUSP8 RDH11 MFNG PDE3B PHACTR1 KRT24 BCL3 TIMM8A GSTM4 ERP27 ZFP91 PGAM4 CYP1B1 ZNF585A ITGA2 BCCIP PLEKHM2 IDI1 ACACA BPNT2 C3 STK38L ATP6V1E1 TFPI RTN4R CPQ SNURF VMP1 CHUK H3-3B ATP5IF1 PJA1 UBA5 WWP1 TMEM255A MTHFD1L POLD2 WWC1 EEIG2 LARP1B TSPAN18 DHRS4 ACOT7 GSR PTGS1 NCF2 CTSL RHOB HMGN1 MBD2 ABCB6 ASB3 STK38 RBM5 PCSK6 ATL1 MVB12B TMCO1 ST13 EWSR1 WLS SASS6 RPL17 NBN MAFF PAQR5 ARAP3 DNM3 CDR2L CAPRIN2 FGL2 CCL4L1 FHL1 DESI1 DNAJB9 FNBP1L GPD2 COQ10A SLC25A51 ARHGAP15 PNMA1 BCL2 NUDT16 NR1H3 TMEM91 EIF2AK3 SUOX SAT1 SLC52A2 FANCE COLEC12 DBN1 CALML4 CCRL2 SLC7A11 EEPD1 CD302 PCYOX1L HSPA1B CYTIP ING2 SNRNP70 TSPAN33 TSNAX GPX4 CMTM8 NICN1 KRT75 SPA17 FRAT2 NCF1 CYBB GFPT1 AHSA1 CD320 RASSF1 PDGFC SOWAHC C1QA N4BP2 TPSB2 GNE RNASE4 MTUS1 MID2 SOD1 CLTA FAM177A1 PHF19 ATP2A2 RIMS3 NSMAF CYCS RASL11B HTR7 RRBP1 LACTB PEX7 TST TXNRD1 AGAP3 ASGR1 RHBDD2 ZNG1E ABCC3 PCGF5 LYL1 SPINK1 OLFML3 EDEM2 ETS1 EYA2 UPF3A TSC22D1 RNF145 GPER1 EPDR1 TNFRSF4 MAMDC2 ADGRE3 CLDN14 NQO1 SH3PXD2A RFTN1 ST14 TM7SF2 GRPEL1 GPR19 MCL1 TYMS F13A1 PBX3 PTGS2 CNIH3 NEDD9 PTPN4 AP1B1 GOLM1 ACAA2 TULP4 RNASEH2B AMPD3 MPZL1 TBXAS1 KTI12 PPFIBP1 DEPTOR AQP8 MCU FABP5 KEAP1 HCK SNX30 MTMR3 ATP13A3 TOR1A WDR12 MFSD2A SPSB1 BRSK1 RRM2B BCAR1 ING3 NAA50 MVD RNF44 ACSL5 MFSD1 COL1A2 SYCE1L SULF2 SKP2 SLC4A7 BATF RPS24 ABCC1 IGSF3 ZZZ3 TNFSF13B RFTN2 B9D1 NINJ2 GIMAP4 SH3GL2 TLN2 MDFIC CNRIP1 TMEM39A FHL2 SIGLEC11 HRK TPD52L1 PILRA RCE1 TMEM216 CSNK2A1 ARFGEF1 SPATA18 UHRF1 METRNL CELF6 STX8 RAP2A ABCG1 OLR1 KRCC1 UTS2 MANBAL STARD4 MPND UBA52 GALNT12 KCNK13 LARP6 ERGIC1 JUNB ZBTB46 HAPLN4 ABCG4 DTWD1 SERF1B GCHFR ABI3 CSNK1G3 ZKSCAN4 PDGFD PRKDC RELCH GPR65 PPP2R1B OSGIN2 OSBPL7 VASH1 RPL13A BMF IL32 NEK7 LTBP3 HS3ST2 RPS6KA2 GIMAP1 THBS3 LILRA5 ACAT2 SULT1C2 RAPGEF1 CCM2 DNAJB12 HEBP2 ARHGAP4 CPEB1 DNAJC5B POFUT4 LHX2 INA CA5A TFDP1 C1QC SIGLEC5 ADCK2 RGS16 APPL2 PKD2L1 TRPV4 SINHCAF IFIT2 CD38 RLF IRAG2 DAGLA GAS7 SMYD2 SLC9A9 OFD1 RNASET2 ARRDC2 INPP4B COL27A1 ADCY1 LY6E NUP214 NHERF1 FZD9 FN1 VWA1 MYO1D CPM PIM3 ADGRE2 ENOSF1 HLA-DRA NFKBIZ PIK3CG SHANK3 MASTL ARHGEF18 IFFO1 NAA10 STRBP B4GALT5 EIF4A3 SLFN12 SPINT2 RASSF4 ELL2 TNC FGD1 MTFP1 OXR1 TSHZ3 KLHL21 LTBP2 CENPV LILRB5 ITGAM GLO1 ACCS IDE ERI1 SLC47A1 MAST4 PROS1 USP30 OSGIN1 TRPT1 CORO1C PRR11 GPR84 HECTD2 PPME1 PTMS NISCH CHPT1 MS4A4A KLHL6 JUP CHKA CCNF TRPM4 ZNF589 TBC1D4 PYGB TK2 ABCA1 ETFDH CCDC93 NT5DC2 RHPN2 BRI3BP PTDSS1 SERF2 LPAR5 EAF1 FABP4 PLIN2 POMT1 HTATIP2 BEX1 LRFN4 TMEM14A SLC25A1 ETV5 CIRSR KIAA0040 CLEC4A DCK COL23A1 SLC11A1 ITM2C B4GALT4 EXO5 ABCD1 TNK2 CLDN23 TMEM135 MBD4 AACS AUP1 PDE4DIP BRD7 TSC22D3 RPS9 ACYP1 KLHDC8B BAK1 CXCR4 CLPTM1 EBP TNFAIP3 SLC36A4 ITSN1 SNX6 SPATS1 AVPI1 MTA3 ARHGAP22 FAM107B ARFGEF3 FNDC3B BLVRB DYSF TMTC1 MYO1E PARP6 GAPT ENTPD1 GOLGA7B LRP5 SYT11 PLAAT4 DPEP2 FAIM HBA2 GEMIN4 EBI3 SLC46A1 ANKRD30B CCND1 TNFRSF21 ERN1 FDFT1 KLHL5 MAPK8IP3 IGFBP7 SPRY4 PSMA6 MAPKAP1 ITPRIP FZD1 FCER1A KCNMB1 CCDC88C NDUFB9 IRF8 RNF130 SLMAP PKIB DNASE2B SOCS5 KLK13 SLC48A1 GBA1 CBR1 MFHAS1 IKBIP RPS15 RAB11FIP1 SLAMF9 IGFLR1 HPRT1 STK3 ANO10 TMEM50B FASN P3H2 MSMO1 AKR1A1 TALDO1 GPR68 HLA-DRB5 SLC25A23 UBTD2 MCM7 FRMD4B RFX7 TESC CD300A SMAGP RHBDF1 LRRC42 SLC27A3 TMEM43 KCNMA1 NIBAN1 ADA FDX1 GTPBP3 ERAP2 TXNIP KIRREL2 PRDM1 ZNF668 UCK2 DAGLB PRG2 TOM1 MGLL NCF4 ENC1 SIGLEC10 CABLES1 HPS1 HLTF BAALC ASNS PLXNA1 MME ATP1B4 FCGBP GOSR2 CALM1 LYVE1 ARL4A BCKDHB GSDME DUSP22 JDP2 ZNF789 PTPN22 LRRFIP1 TKT PHYH TMEM38B NLRP3 GLIPR2 JARID2 DENND4C CLEC11A ATOSA DRAM1 NUP50 NUP54 CCND3 ARHGAP9 CARD8 PLA2G4C LAMP1 DAG1 CAB39 FCGR1A RB1 FAR2 FJX1 NDUFA6 HSD11B1 LCOR MTMR11 USP12 SLC45A3 DCAF13 N4BP2L2 HMOX1 PGM2L1 TBC1D8 RGS2 HTRA2 LRPAP1 OTUD1 EPN1 SRSF8 HIGD2A STAMBPL1 GINS2 RFX5 CENPM NIPAL4 LYRM1 DUSP10 RDH10 TP53INP2 SLC22A5 NABP1 PPP1R11 MLLT6 TXLNB INF2 SERPINB8 PLEKHF1 TRAF3IP2 XBP1 CCDC28B TDP2 FIG4 CLDN1 HOMER2 TSPAN32 RANGAP1 TIPE3 LRP3 KCNJ5 XPO5 SDS MAN1A1 CYP26B1 CLCNKA TNFRSF11A SIVA1 KIF20A ARHGAP27 UGCG SYP CCNYL1 EXT1 PTPN6 DOK2 DHTKD1 RPL23A SPIN3 HLA-DRB3 NHP2 HK2 CSRP2 MYO7A EMB PIP4K2A OGFR TMT1A GADD45A KCNMB4 ANGPTL6 KMO UBXN2A HDHD3 GSTP1 PARL NCEH1 GIMAP2 CCL7 SIPA1 DLL1 LYST DYRK2 SSR2 PTGER2 OXCT1 DDX60L IRAK3 DNAJC12 RAP1GAP2 TIMP3 CD55 SLC9B2 WDR74 SP140 TMEM163 TSKU TK1 TTC9C GLB1 PAPLN RAPGEF3 TSPAN17 PMAIP1 CD200R1 KANK4 ARRDC3 TACC3 ILK SPAST SNAP23 PRPSAP2 RHOG NFATC1 CD79A RCAN1 TBC1D2 NUDT18 DPYSL3 CLEC4E WARS1 ADD3 SERPINB1 APEX2 GIMAP7 WWTR1 DDIT4L KIAA1671 DHRS4L2 NOD2 SPTLC1 CYB5B SUSD3 GMPPA ST8SIA4 TMEM175 HLA-DQB1 SLC12A9 MAFB MGST1 OAT SCN9A FGR ASB9 MLLT11 PLEKHB2 TNF SEL1L3 CLIP1 ANKRD9 APEX1 PTGR1 GSN ZRSR2 HLA-DQA1 PEX14 IGF1 NRBP1 S100A3 ZNF697 CORO2A HMGCS1 MOSPD3 CDK6 STAT1 ITPR2 MAP1LC3A ZCCHC24 IL1R1 GLUL PHTF2 BAZ2B SAMSN1 BASP1 ADORA2B OPRL1 DHCR24 JADE1 DTNBP1 ANO6 NAT14 H3C4 IL27RA BTG2 PPP4R3B ELF3 ADORA3 SLC33A1 ALDH2 CDK5R1 AGPS STING1 FCGR2B PCOLCE2 PON2 ADAM28 HSD17B12 EID3 IFIT3 ALG9 COQ8A SH3TC1 ITGA3 SPRY1 FAH GALNT14 ECE2 CARD16 ITLN1 CD14 TSPAN4 CYBRD1 TMEM127 CBS MYO1B PPP2R2B CACNB3 PIM1 CDC45 GATM MNDA DNAJC25 MALT1 TNFSF8 RBM43 SLC6A6 SESN1 PNPLA6 APOBEC3G FNDC5 MAGED1 SEMA4B CUL4A RSAD2 PKIA HMMR TESK2 ANAPC7 F5 RERE SLC8B1 PGAM1 VMO1 EIF3M ZDHHC17 GLA ZNF124 METTL21A DDIT4 CD164 MIX23 OPN3 SNX16 SLC39A6 FXR2 SPRED1 DNPEP LMO2 HPS3 APOC2 TICAM2 ALDH7A1 RGS19 CD72 NUDT22 FBP1 BRI3 GCNT2 ANKRD36B PRCP SNX24 PLIN4 TYK2 CD300C CD209 AP2A2 GIMAP5 MACROH2A1 GLS ACSF2 MEF2D ENPP2 TMCC3 CD2 ZCCHC14 OCRL ARHGAP21 PLS3 S100A8 BCL2L1 SLC3A2 CDC20 NKX2-1 PANX2 RNF13 RFNG DHRS3 CYB5R4 OXT TP53I13 PEX19 ZNF703 ZBTB7C RAB38 ST6GAL1 FSCN1 TIMM22 PDE4A TNFAIP8 GPBAR1 RCN1 TBL2 FNIP2 LYSMD2 HDAC9 SMPDL3A LILRA2 OTULINL KYNU VHL FMNL2 MYOZ1 TMEM97 FADS1 PPIL1 RECQL CSF2RA SOX4 DNAJC24 PEDS1 MBOAT7 ALDH1A2 GAS6 CEP41 SEMA3C VTI1B INPPL1 CLN5 LEPROT PRPS1 GCLC PCSK5 NPTN RGL2 SMARCA2 ZNF583 LILRA3 MED12 CCNB1IP1 PRKAR1A FARP1 GIMAP8 HYAL1 DEF6 RPS29 SV2B GCOM1 SNX22 TRIM22 CLEC2B PID1 FABP3 EEF1AKMT3 TRMT1 ARHGAP23 PRNP P2RY1 PPP1R18 PITRM1 FBXW11 RNF113A EPHA2 SAP18 ACP3 TIMP1 TIMCC UTRN SQLE STOM TTC38 ITPR1 AKR1B10 RETREG1 PPP2R2D FOLR2 FAM89A CEMIP2 TLK1 F11R BLOC1S2 VAMP5 ARMC7 EVI2B SLC39A1 CAT CTSA PATL1 CCL4L2 TAF4 DPH3 SCN1B SRC AKR1C3 XTBD1 DIPK1A TP53I3 PHGDH SSH1 ZZEF1 KCNJ2 DENND6B LRRC25 ATP2B4 MICALL1 NIBAN2 SLC1A5 TMEM37 FCRLA GBP1 SLC12A8 SMARCA1 CCDC43 BIRC3 SLC22A15 ACOT13 CCPG1 CFLAR GLDN SOCS6 TOP1MT LINS1 CASZ1 ACVR2A ZNF462 NAGK VPS36 CLN8 CDCA7L CPT1A NDST2 VPS13A PLAUR CADM1 ARHGAP19 SENP5 LTC4S SLC26A6 LIPG RAD17 SUV39H1 ELOVL6 RIT1 ALKAL2 MSC VNN1 PHF1 FKBP5 TNPO1 NEFH OSBPL8 HPGD TNNT1 PPP3CC PCYT2 EPB41L1 ELMOD2 PLPP3 SIPA1L2 SGPL1 TMEM62 SNCA AIF1 UBR5 ZC3H14 SEL1L2 ENSA HECTD1 ADSS2 SRA1 CKLF NAA16 SLC31A2 TGFBR2 RNF128 PHTF1 EMC6 VCAM1 SOS1 CCL5 IER3 PCLAF IQSEC1 SLC40A1 CLIC6 RPGRIP1 ANXA6 ADCY6 ZBED4 LGALS3 FLNA SIDT2 CDC42EP3 APOO HACD3 LTB AKR1C2 CRACR2B RDX AMDHD1 HPSE LITAF CEMIP TLNRD1 CA2 CALCR OGFRL1 LETMD1 KCNE1 PGA3 CDCA4 ZNF641 GDI2 CAPZB IGBP1 DYNLT5 TAX1BP3 TTC39B TLR7 CFDP1 CDS2 BSCL2 FEM1C EAF2 OGG1 CD68 SERINC2 DYNLT1 AGPAT2 RAPGEF2 SLC29A1 SSBP2 USF2 CTSV CEPT1 COL4A1 S100A11 B3GNT8 FIP1L1 DDI2 SLC30A3 AKR1C4 RASL10A LLGL1 PGA5 CD44 ALOX5 PKNOX2 CD40 ELMO1 SMYD3 CD82 PAK1IP1 TCEAL8 GOT1 BRD2

Column: pgen.1005061.s007.xlsx-SUPP_TABLE_1B_unpaired-Gene_symbol
Genes (737): LYAR FDFT1 CD33 MSC EDEM2 CEBPB TMEM135 CYTH2 MGAT1 SOD2 TNFSF10 MED12 SPRY1 STING1 SLC7A11 UBASH3B RNF24 AP2A2 FNDC5 QTMAN FAM117B PLAAT4 NOTCH3 CSNK1G3 SPRED1 TGFBR2 NMB FASN NCEH1 RGS18 TPRA1 PPP1R15A KDELR3 FCRLA GAPT SQSTM1 CYBB SIPA1L2 CLDN23 SNX22 KCNJ2 RCN1 NBL1 LRCH4 ZBTB46 ALDH3A2 RBM5 STK38L KLHL6 CUL4A TBC1D7 ATP11B INF2 MGST1 LPAR6 FCN1 THBS2 CDK5R1 ADRA2B P2RY8 PGM2L1 SDC2 ATP8B4 ME2 ANXA1 CYSLTR1 NTHL1 RAPGEF3 SEMA3C TBC1D8 ADRB2 PFKFB4 TSPAN7 RAPGEF1 IQSEC1 STAB1 NRBP1 RAPGEF2 TDP2 SOD1 CD74 PRR11 CMTM8 GIMAP1 DDIT4 FILIP1L SNX30 ZNF703 LYL1 TXNRD1 NMT2 GALNS COL7A1 SELL TCF4 PLA2G7 FOLR2 F13A1 ENSA RAB11FIP1 FBXO30 BCAR1 CLDN12 POFUT4 SYT11 SMARCA2 SLC27A1 FAM124B CISD2 ANTXR1 SGK3 LILRA5 SH3PXD2A CFDP1 LARP1B RAB40B CHCHD7 NRGN FSCN1 MAPKAP1 DENND6B AHCTF1 SUOX CD209 HINT3 CYB5R4 GLA TSPAN10 CDK5RAP2 HLA-DOA GSR RBBP8 APEX2 ZRSR2 BOK FABP4 PTPN22 IDI1 IGF1 RGS2 TMEM158 TNFRSF4 SLA GPR141 SDC4 CEMIP2 OPN3 LRRK2 GALM ATP5F1D CAB39 GATM BMF SIGLEC7 PIM1 ETV2 HMGB2 PSTPIP2 SIX5 CD300A LAMC1 TRAF3IP2 VLDLR RFX5 TMEM255A ERP27 RHOB CLEC4E ACAA2 ZNF668 ALAS1 MS4A6A PI4K2A EMB ANGPTL6 ANAPC7 CDS2 LAT2 PEX19 INO80C CALML4 MVB12B SESN1 FEM1C OLFML3 PGAM1 GCHFR CACNA2D4 CCM2 SPINT2 GADD45B ZNF467 HNMT SLC16A5 LRFN4 PCSK6 RNF145 CNBP CA5A DYRK2 SLC9A9 GNG11 RUMY4 DBI MCOLN1 FMNL2 SCLT1 MCM7 GLUL SH3TC1 MEF2D COQ2 HCLS1 CD14 TMEM156 FNDC3B SLAMF9 PKD2 GNG2 LRPAP1 WWP1 PIR TMCC3 SENP5 NDUFA6 ATP2B4 RHOF RILPL2 IFFO1 ZBTB9 ANKS1A TMEM127 PGA5 RCSD1 SRPX2 HACD1 CPT1A EPN1 CYP51A1 ARHGAP23 RELCH H4C3 TM7SF2 PRPS1 MAMDC2 OLR1 NIBAN1 RTN1 LIPG BLOC1S2 STX11 CORO1A ALOX5AP CCDC28A GPR34 ANXA5 UBQLN4 NFATC1 SRD5A1 CDC42EP3 DNAAF11 RAD23A PKIB DTWD1 DHCR24 GTPBP3 CIDEB GOLPH3L OSBPL8 ABCA1 TMEM138 PDE7A MAST2 INPP5D FTH1 MIF4GD ACAD11 CCND1 GAMT ZNF585A AKR1B1 PDE3B FDPS SGMS2 TRIP10 SRXN1 SERPINF1 DOCK10 IL1R1 LGALS3 SNX11 ARHGAP22 PPDPF ARID5B SGK1 MVD GPX1 KCNMB4 RASL10A CACNA2D3 COQ10A PLPP7 RASAL1 PTGIR MBD2 NDST2 FCGBP ANG TSC22D1 ARHGAP9 GIMAP5 LPIN1 GCLM VNN2 HPSE CENPV FADS2 CD93 RPL13A TLN2 ADGRE2 LCMT1 ASF1B FGL2 SVIL FBXW5 TALDO1 JDP2 SSR2 YPEL2 CYP2U1 CLEC4A CNOT8 CAVIN3 ZFYVE16 MADD LPCAT3 TSC22D2 SCARB2 CYB5A STAMBPL1 TBC1D4 NIPSNAP1 THOP1 RGS10 RB1 BANP RDH11 MPC1 SQLE CLEC1A MAGED4B PLIN2 LAMP1 LYST PHYH NSDHL MICAL1 PPFIBP1 COQ8A OPRL1 EMC3 KCNMB1 TUBA1A HACD3 EPB41L1 TLR7 AKR1C2 SELENOP FOXO1 UTRN ARHGEF6 BTF3L4 NQO1 MEF2C ADIPOR2 C1QA TOM1 SLC29A3 EAF1 SLC26A11 PNMA1 SGMS1 RAB42 LRRC8C BRPF3 SLC3A2 P2RX4 ARHGAP4 RNASE4 CADM1 TFPI SOS1 PTPN4 KLHDC8B TSKU SLC46A1 PAQR5 CORO2A MYO7A LILRB5 CTSD PPARG RRBP1 ACSL1 FBN2 SPRY4 DUSP1 CCND3 N4BP2 OGG1 EML4 SSBP2 AGPAT2 TGFBR1 SLC25A12 DICER1 TMEM62 GLRX LDLR TGM2 GNA15 S100P KRT75 CLIP1 LRP5 HDAC9 DUSP22 RASSF1 DNAJC25 SDS LST1 CSF1R DEPTOR B3GNT8 TPK1 SMN1 TRAPPC2 PIGH ALDOC CAMP ADCK2 TXNIP DENND2D WASL TMEM38B NFKBIZ ENPP2 HMGCR CD163L1 BTBD7 PLPP3 CD320 CCNYL1 TPM2 CYP27A1 PGD ITLN1 FZD1 HMGCS1 HK2 SLC29A1 JUN ZCCHC24 RNF13 ETV5 PRNP MYLIP NPC1 NUDT16 FKBP15 TMEM236 STK38 TSHZ3 MSMO1 LYRM1 SNX4 SLC12A8 TMEM140 ADORA2B KLF2 PANX2 ACADVL ITSN1 SRSF8 P3H2 SLC25A20 GSDME SLC39A8 HYAL1 VSIG4 SRPX PCSK5 CD300LF SERINC2 SPAST ZBED4 FGR CD1A DHCR7 MAP3K3 PPP2R1B MXD4 UGCG HSD11B1 OLFM1 ALDH7A1 DNAJC5B EAF2 TNK2 TESC ST3GAL1 TGIF1 ABHD17C RNF113A F11R TAFA3 NCF2 NUDT18 VGLL4 CD302 ALG14 GIMAP7 NISCH RPS3 IRAG2 IL21R THADA DBN1 MFHAS1 SLC30A5 FABP5 HCK NKX2-1 TLNRD1 RNASE2 PTGR1 KLHL5 GIMAP2 WLS TBC1D14 SCCPDH SLC22A5 FANCE PIM3 TNFRSF21 RCAN1 CIPC GLO1 KCNJ5 RPL23A GRPEL1 SC5D PAK1 RGS19 GLCCI1 EXT1 ITGA2 RHBDD2 STARD4 APEX1 IGFBP4 MAP1LC3A SLC25A51 DENND4C CPEB1 HLA-DPA1 NDP SLC25A23 BTG2 CYCS HECTD3 ACACA ZNF124 SKP2 CAMK2B GALNT1 TLR8 ACAA1 OSGIN1 BSCL2 ZBTB43 NCF4 SMAP2 LTC4S METTL6 CPEB3 AKR1C3 EDNRB MVK ACOT13 EBP CXXC5 CTSL SNCA GOLGA7B MTCP1 RANGAP1 OTULINL SMPDL3A ACVRL1 ABHD5 TRMT1 DEF6 MCU FARP1 MTSS1 CYP19A1 FICD CD200R1 PDK4 CSNK1G2 NEDD9 IER3 JUP CD38 GIMAP6 SAMD4A ST6GAL1 FAM89A HTR2B ZZEF1 ABCB9 FLVCR2 B9D1 PTPN7 APOO SERPINB8 RARA IMPA2 MED27 B4GALT5 AKR1C4 TRIM16 DHTKD1 ABCB6 DIPK1A SPSB1 MEGF9 NAXE TCP11L1 INSIG1 MMAB BRI3 OGFRL1 NINJ2 CD82 MGLL ZNF174 LYSMD2 G6PD DEGS1 ACVR1B SNRNP70 GIMAP8 PCID2 HPS3 TPST1 SLC6A6 TOM1L2 CELF6 AIF1 ANKH STK32B PEX14 TMEM97 SLC27A3 CCNF TRIM22 TACC3 CD36 PLAUR DLL1 SESN3 CABYR PHACTR1 APOBEC3G BASP1 FADS1 CHN2 PRDM1 HHEX CDCA4 BLVRB RMDN3 DKK2 CARD9 KIAA0319L COL4A1 PLEKHM2 OCRL SLC2A6 RPL35A NR1H3 PDGFC ICA1 P2RY13 DAG1 ZDHHC18 NTSR1 CAPZB P2RY6 SPOCD1 TNFRSF11A NCF1 HEBP1 EEPD1 KCNE1 ADORA3 SPTBN4 CTSS ELMO1 IL27RA ZSWIM6 SAMSN1 GRAMD2B EPAS1 CDCA7L ABCG1 RFX7 CELF2 QPRT TMEM119 TLR4 FUT7 NLRP3 PBX3 ACSL5 BEST1 SLC26A6 SPIN3 VPS36 VWF CTSC FAH MAGED1 SEL1L3
